Paper: PMC11161988 (part 2 of 4)
Source: Rummagene, which extracts columns of genes from supplementary tables. Genes are given as human symbols even where the study used another organism, and not in the table's order.

Column: 12906_2024_4523_MOESM3_ESM.pdf-34-HSD11B2
Genes (85): ARHGAP26, ARSA, ASTN2, BCL11B, BCL2L2, CDKN2D, CEP55, CLDN8, CLSPN, CNR1, CRYAB, DHRS9, DNM2, EMCN, ETV5, F7, FADS2, FAIM2, FOXG1, FYN, FZD2, GGPS1, GLUL, GNG4, GSDMA, HADHB, HEPN1, HRH2, IFNGR1, IL18R1, IRF2BP2, IRF6, IRF8, KAT6B, KIAA1549, KPNA2, KRT16, LACTB, LATS1, LHB, LHX4, MAB21L1, MAOA, MCM5, MUC3A, MYEF2, NDRG2, NEIL1, NEMF, NR5A2, P4HB, PFKP, PHLDB1, PIBF1, PIWIL4, PLOD1, PPP1R13L, PRDM1, PRR5, PRSS2, PSEN1, PTPN6, RAD17, RAG1, RNASET2, SH3PXD2A, SHOC2, SIN3A, SMYD3, TATDN1, TET1, TFAP2B, TGM4, THOC5, TLCD3A, TNFRSF13B, TPMT, TRA, TRIM25, TRPC6, TSHZ2, UFL1, UGT2B7, WFDC1, WWP1

Column: 12906_2024_4523_MOESM3_ESM.pdf-35-RMI1
Genes (81): ACVRL1, AGRN, ALDH3A1, AMFR, ANAPC5, ANXA6, ARID2, ATF4, BRS3, C4A, CABLES1, CAD, CASK, CD151, CDK9, CFH, CIITA, CILK1, CNOT9, COL17A1, DNASE1, EPGN, FNDC3B, GAA, GAD1, GDF9, GPR35, GPX4, GTF2E2, HCFC1R1, ICAM5, INSM1, IRAK1, ISL1, KCNN4, KRT6A, LAMA3, LRIG1, LRRK2, MAGI2, MCTS1, MUC7, MYO5A, NKX2-8, NR1H4, P4HA2, PIK3C2A, PITX2, PLA2G6, PNP, POC1A, POP1, PRDX5, PSMB7, PTGES2, PTPRD, RAB23, RPA2, RPS7, RPS9, SAGE1, SAMD9, SART1, SCRIB, SLC25A13, SLCO1B3, SRSF1, SSTR3, SUMO1, TBX2, TFR2, TLR10, TMEM14A, TOPBP1, TUBB6, TULP1, UGT1A10, VWA2, ZMYND10, ZNF148, ZNHIT6

Column: 12906_2024_4523_MOESM3_ESM.pdf-36-CR1
Genes (79): ACLY, ACTA1, ADAM29, ADAMTS1, AKR1A1, ANK1, ARHGAP11A, ARID5B, ATAD3B, BCL3, BMAL1, BPHL, CARS2, CCDC136, CCL22, CCNB3, CD14, CENPA, CHL1, CIC, CLCA1, CUL2, CUL4A, DDB1, DDX47, DPAGT1, DPP9, E2F7, EGLN3, EIF4G1, EIF5A, ELP1, ERCC6L2, FKTN, FREM2, GC, GIMAP6, GP6, GRIN2A, H3-3B, HADHA, IFNAR2, LRRFIP2, LTB4R, MAGEA10, MAP3K5, MEST, MT2A, NPY, OFD1, PARK7, PER3, PHF21A, PKN1, PLEC, PNMA2, POLE2, PPP1CA, RNF213, RNF8, SLC4A7, SLC6A17, SLCO1B1, SPANXA1, SPINK2, TACR1, TCL1A, TEX14, TGFBI, TMPO, TNFSF4, TRIM29, TYRO3, UBE2I, UGT1A3, VPS13B, WNK1, ZNF652, ZNF668

Column: 12906_2024_4523_MOESM3_ESM.pdf-37-RFC1
Genes (82): A2M, ACTR3, ADH5, AK9, ALDH1L1, ANKRD11, ARTN, ATAD5, ATP2A3, ATP4A, BCL2L12, BIN1, BRCC3, C14orf132, CA12, CBLB, CD209, CEMIP2, CGB7, CISH, CSAG3, CST3, CXCL2, CYP4Z1, DCD, DHX38, DNM1L, DONSON, EDN3, EGLN1, EIF2A, EIF2S1, EPPIN, FERMT1, FUBP1, GBA1, GIPC3, H2AC21, HTT, IGSF9B, IL23R, IRF3, KCNH2, KIF4A, KNG1, KRT2, KTN1, LARP1, LMTK2, MAGEA2, MAGED1, MAPRE2, MSH4, NFATC2, NOP2, NUP133, NXF2, NXF2B, OLIG2, PDGFC, RBM28, RFC3, RHD, RNF113A, SEMA3C, SERPINE2, SERPINH1, SLC7A11, SMAD5, SOX6, SSTR4, STARD10, STK33, SUV39H1, TFEB, TNKS, TNN, TRPV1, TUBB2A, UBE2L3, VEZT, ZNF461

Column: 12906_2024_4523_MOESM3_ESM.pdf-38-BCCIP
Genes (87): AICDA, ANKRD30B, APRT, ASAP3, ASPM, BAGE, BMP1, C1S, CAMTA1, CARM1, CCL7, CCR1, CD33, CDR2, CES2, CKAP4, COPB1, CRY2, DAG1, DCTN1, DDX17, ELP4, EPG5, ETV7, FADS1, FBXO31, GFRA1, GJB1, GNB2, GNE, HAX1, HBA1, HDC, HSD17B4, HTR3A, KCNJ5, LDHC, LMO2, LPCAT1, MAMLD1, MAPKAP1, MBOAT7, MT-ATP6, MT-ND3, MVK, NELFA, NR2F2, NR4A2, OXTR, PCNT, PI4KA, PIM2, PLCG2, PLD1, PLD2, PMM2, POLR2E, PPIA, PPP6C, PRICKLE4, PSMB9, PUF60, PYCR1, RPS3, SIPA1L1, SLC2A2, SLC2A3, SLC7A1, SLCO2B1, SNW1, SORL1, SPRED2, SSX3, STAG2, SUSD3, TH, TIMP4, TLR6, TNFRSF19, TRIM27, TSR2, TUBA4B, TXNRD1, UBE2D1, UBL4B, UNG, ZNF793

Column: 12906_2024_4523_MOESM3_ESM.pdf-39-LMOD1
Genes (81): ABCB6, ANKRD26, ATG5, BCL9L, CARD11, CAST, CCL21, CCR4, CD79B, CD83, CENPC, CRKL, CSTA, CYP4B1, DBN1, DGKE, DLG5, ENPEP, EPHB3, FAH, FARP1, FECH, FGF21, GART, GAS1, GLO1, GSDMB, HARBI1, HIP1, HOXB8, IL1R2, IL3RA, INPP4B, ITPR3, KAT2A, KIF26B, KRIT1, LPA, LZTS2, MACROH2A1, MAGEA9, MCM6, MERTK, MT-ND2, MT-ND5, MTMR2, NAA10, NEDD9, NEFL, NEU1, NOTUM, NTF3, NTN4, NUF2, PC, PINX1, POLR3A, PPIL4, PRSS58, PSMA7, PTPRN2, RBP4, RECQL5, REN, RHBDD2, RHOD, RRP1B, SIRT2, SIRT7, SLC1A5, SLCO2A1, SNRK, SYNPO2, TCP1, TFDP3, THBS2, TNIK, TRIM21, TUBA1B, UBR4, VAV1

Column: 12906_2024_4523_MOESM3_ESM.pdf-40-APPL1
Genes (82): ABCB5, AFF1, AFF4, AQP2, AQP3, ATN1, BABAM1, BRD7, CDK10, CITED2, CLCN1, COL4A6, CSN1S1, CYFIP1, DHRS2, DLGAP2, DYNC2H1, DYSF, E2F8, ECE1, FAT1, FER, FRS2, GAB2, GLB1, GTF2H4, HID1, HIF1AN, HK1, HPS3, HSPA14, ICOS, INTS7, ITGAX, KAT6A, LRRC26, MAGEA6, MCM8, MGA, MGAT4B, MUS81, MYH1, NAGLU, NAP1L4, NBEA, NCAPG, NEK10, NOS1, NPPA, PCBP1, PLAC8, PMEL, POLR2A, POU4F1, PRTN3, PTPN14, PTS, RBM10, RFWD3, RNASE1, RNF115, RORA, RPL6, SELL, SIRT6, SLC17A5, SLC22A2, SLC35A2, SLC5A1, SMIM22, SPTLC1, SYTL2, THRA, TNFRSF13C, TOP3A, TPI1, UBB, UGCG, USP1, USP36, UTS2, UVRAG

Column: 12906_2024_4523_MOESM3_ESM.pdf-41-LAMP1
Genes (81): ACCS, ACKR1, AKR1B1, ANKLE1, AQP5, ASL, BCLAF1, BRAP, BRF1, C2orf69, CAVIN1, CCL1, CCN3, CD58, CHFR, COL5A1, CPE, CPS1, CRABP1, CSNK2A3, CTNND2, DLST, EPS8, EXOSC3, FAAH, FBP1, FBXO11, FOXR2, FTH1, GNAI2, HDAC7, HDLBP, HELZ, HORMAD1, HOXA1, IL2RG, ITGB2, KANSL1, LAMB2, LDB1, LDHB, LGI1, LGR6, MARK4, MCPH1, MGAT5, MLXIPL, NDN, NPAS2, OR4K1, PEX14, PFKFB3, PGC, PKD2, POLI, POU2F1, PRDM5, PTPRN, RALY, RASAL2, RFC4, RRM2B, SCD, SCG5, SCNN1B, SKI, SLAMF1, SLC6A2, SOX7, SPOCK1, STAP2, STK11IP, SYCP1, TNNI3, TNRC6B, TOP2B, TPT1, TSKS, XAGE2, YTHDF1, ZNF558

Column: 12906_2024_4523_MOESM3_ESM.pdf-42-LINC01088
Genes (80): ABCC5, ADAMTSL3, ADRA1A, ALPL, ARF1, BDP1, BST2, CACNA1H, CAMKK2, CD248, CDKL5, COL10A1, CRK, DACH1, DMPK, DNASE1L3, EPHB1, ERAP1, EVC2, FAM168A, FARSB, FCRL5, FGF22, FKBP4, FRAT1, GBE1, GSTO2, GUCA2B, H2AC20, IER3, IL33R, IVL, JMJD1C, KARS1, LETM1, MAP1B, MAP1LC3B, MAP2, MBTPS2, MC4R, MTA2, MTMR3, NCSTN, NR4A3, OR11H12, OR4C11, OR4K2, OR4K5, OR4M1, OR4N2, OR4P4, PEPD, PEX6, PHF20, PLXNB1, POU2F3, POU5F1B, PRDM16, PSIP1, PTGDS, PTPN2, RHBDF1, RTL1, RUBCNL, SFPQ, SIPA1, SLC26A4, SLC39A2, SLC9A1, SMN1, SOST, TCF20, TM9SF4, TNKS2, TP53I3, TRMT2A, TRPM2, UHRF2, XAGE3, ZBTB20

Column: 12906_2024_4523_MOESM3_ESM.pdf-43-TSPAN32
Genes (79): A2ML1, ADAM8, AHI1, AIRE, APOC3, APTX, ARFGAP3, ARHGEF12, ARHGEF4, BRD2, CASZ1, CCDC47, CCDC88A, CCDC88C, CCL8, CD7, CDO1, CFP, CHGB, CTAGE1, CYP26A1, DEF6, DLGAP5, DNAH9, DSC3, EEF2K, FABP5, FOLR2, FXR1, G3BP2, GCG, GGH, HEATR3, HLA-E, HNMT, HOXB7, HOXD13, IGHMBP2, IRX2, ITIH4, KHDRBS1, KIF2A, LMO7, LMX1B, LRAT, LRRC15, MAGEA12, MMP16, MSX2, NECTIN3, NMT1, NSF, ORAI3, PARD3, PCSK7, PHGDH, PLCD4, PRDX6, RBP3, RELN, RIF1, RLN2, RPRD1B, SCG2, SIAH2, SIX4, SLC3A2, SLC4A1AP, SMARCC1, SMARCD1, SNRNP200, SP3, SURF1, SYNE2, TJP2, TLR8, TXNRD2, UNC13D, WNT8A

Column: 12906_2024_4523_MOESM3_ESM.pdf-44-PRKCH
Genes (85): ABCD1, ADAMTS15, ADGRG1, ADH6, ANLN, ASAP1, ATP12A, AURKC, B3GAT1, BCL2A1, BHLHE40, BLMH, CANX, CDC14A, CDC23, CDC37, CKAP2L, CSN3, CX3CL1, CYSLTR2, DCAF12, DDX1, DPM1, DUSP19, EFNB2, ERAS, ERP29, EYA4, FAM13A, FIG4, GNA13, GNL3, GRHL2, GSTZ1, H2BC21, IL17F, IL1RAPL2, IL21, KRR1, MAP3K13, MAPK15, MPG, MRPS26, MYEOV, NEO1, NFATC3, NOXA1, NR2E3, OGN, OGT, PAK6, PATZ1, PDS5B, PHKB, PLAC1, PPBP, PPP1R10, PRKAB1, PRPS1, PSMC5, PUM1, RAB11FIP3, RALGDS, RGS22, RHOH, RPN1, RPS16, RPS6KA1, SFXN4, SLC46A1, SLC4A2, SMIM31, SND1, SNRPN, SOAT1, SPATS2L, SPRR3, STEAP1, TAP2, TBX4, TREX1, UBE2N, USF1, WFS1, XPO5

Column: 12906_2024_4523_MOESM3_ESM.pdf-45-MUSK
Genes (81): ACO2, AFG3L2, ALDH1A3, APOL1, ARHGAP29, ARHGEF1, ATE1, ATP2B3, BCORL1, BDKRB1, BIK, BRD9, C1QBP, CARTPT, CD69, CETP, CLDN10, CNBP, CSH1, CYP27A1, DRD3, DSG2, DUSP4, EIF2S2, EMD, ENTREP3, EXTL1, FABP7, FAF1, FKBP8, G3BP1, GLUD1, GPC5, HAS2, HTRA1, IL22, ITPR1, KDM5C, LAG3, LGMN, LMNB1, LONP1, MAT2A, MCRS1, MEIS1, MLX, MT-ATP8, MYBPC3, NECTIN2, NFYC, NKD2, PAK5, PNMT, PPFIBP2, PRKAR1B, PRKAR2A, PROCR, PRPF3, PTGIS, PYGO2, REV1, SAMHD1, SCAPER, SCARB1, SEPTIN1, SFTPB, SLC25A11, SLC7A7, SOD3, SRMS, TBL1X, TBXAS1, TECTA, TEX101, TRPM7, TSC22D1, UBE2V2, USP44, VTI1A, WNK2, YWHAQ

Column: 12906_2024_4523_MOESM3_ESM.pdf-46-MX1
Genes (82): ACAT1, ADCY8, ADIPOR2, AFDN, AKAP6, AQP4, ARFGEF2, ARHGDIA, ASXL2, ATF5, ATG7, ATIC, BIN2, BTG2, CALCR, CALM1, CAV2, CDH10, CLMP, DDX6, DNAJA3, DPF2, EIF2B2, EIF4A1, FBN2, FUT8, GALNT3, GJB6, GRIN2D, H2BC14, HHAT, HJV, IFNGR2, ITCH, KALRN, LGR4, MTHFD1L, MTSS1, MYH7, NCEH1, NECTIN1, NOX4, NUCB2, OVGP1, PDHA1, PF4, PIWIL2, PLCD1, PRG2, PTBP2, PTGES, PTX3, RAD23A, RAP1GAP, RBCK1, RCC2, RPE65, RPGR, SBNO1, SCN9A, SEMA5B, SGK2, SIRT5, SLC39A7, SLC52A3, SMPD1, SPAST, SPATS2, SPG7, SRP54, TARDBP, TCIRG1, TEAD1, TENM1, THOC1, TMEM33, TRIM32, UBE2S, ZGPAT, ZKSCAN3, ZNF277, ZNF750

Column: 12906_2024_4523_MOESM3_ESM.pdf-47-SRSF3
Genes (90): ACER3, ACOX1, ADCYAP1, ADGRE5, AHSG, ALG9, ALKBH1, ALPG, ANKAR, ATP1A3, BABAM2, BCHE, BRI3BP, BTG1, C4B, CBX1, CCL17, CCNC, CCR9, CDK11A, CETN2, CFI, CNNM4, CNP, CSPG4, CXCL11, DENR, DNAJC12, EGLN2, EIF4A3, ELL, EXOC3, EYA1, FGB, FOXO4, GABRP, GEMIN2, GLS2, GSTM2, H3C11, HBA2, HCN1, HELQ, HMBS, HPS5, IGFALS, IMPDH2, IRF7, KIF5B, KRT6B, LAS1L, LRRC3B, LTBP4, MLLT11, MYH10, NEIL2, NEK9, NENF, NFIX, NOBOX, ORAI1, PABPC1, PACSIN3, PCGF2, PEX19, PROK1, RAB6C, RING1, RPL4, RPS18, SIAH1, SLC26A3, SMG7, SOCS2, SORT1, SP100, SPAM1, SRD5A3, SRF, ST7, SYNJ2BP, TAB2, TBC1D9, TNNT2, UBQLN1, UGT1A5, UNC5C, ZAR1L, ZCCHC8, ZNF281

Column: 12906_2024_4523_MOESM3_ESM.pdf-48-HEMGN
Genes (85): ADGRV1, ADH1A, AKAP1, ALYREF, AMOT, ANK2, APOA2, ARHGEF5, ARSB, BLK, BTD, CD109, CD74, CDK3, CHAT, CHRDL2, CLEC7A, CNTNAP2, COL6A1, CTHRC1, CTIF, CWC27, DCLRE1C, DDHD2, DDX10, DEAF1, DEPDC1B, DSE, EBF3, EIF3D, ELOB, ENC1, ENOX2, EPRS1, ERC1, FAU, FCGR1A, FGF14, FGF18, FLT3LG, FOXD3, FOXP4, FRZB, FUCA1, FXYD5, GLA, GRHL1, HEY2, HK3, IFIH1, IL17RB, ITGA1, KPNA5, LOC100533997, LOC102723407, MRPS23, MYO6, NAIP, NLRP1, NSD3, PDIA3, PEX3, PIGA, PKP2, PMP22, PPIG, PTGER3, RAB1A, RAB3GAP1, RAD18, SECTM1, SERPINA6, SMURF2, SOX1, SPANXA2, SRSF6, TLX3, TMEM106A, TP53INP2, TREM1, TUBA1C, TUBB1, UTP20, ZBTB7A, ZNF304

Column: 12906_2024_4523_MOESM3_ESM.pdf-49-DPEP1
Genes (77): ADAM19, AHNAK, AKAP8, ANXA7, ARID4A, ATAD3A, BBS2, C10orf143, CAMK2G, CDH20, CELF1, CEP192, CSMD1, CTSH, DNAJC6, EFNA4, EIF6, ERVW-1, EYA2, FCGR3B, FGFBP1, FMR1NB, GALNS, GALNT5, GATA5, GOLGB1, GOT2, GPR65, GRM6, H4C13, HNRNPH1, HPS6, ITGB6, KLF9, KLRC1, KMT5A, LIPE, LPO, LUM, MAGEB2, MAGEE1, MEGF8, NHEJ1, NID1, NOL8, NUP85, OIP5, P2RY2, P3H3, PACS1, POU2AF1, PREX1, PRKAR2B, PRP4K, PRPH2, PSENEN, PTK7, RASGRF2, RDX, RERE, RLN1, SEPTIN11, SET, SHROOM2, SIRPA, SLC22A5, SLC25A1, SMOX, SPRED1, TASOR2, TPTE2, UROD, USP6, WASL, XAF1, ZFX, ZNF318

Column: 12906_2024_4523_MOESM3_ESM.pdf-50-CREB3L1
Genes (84): ABL2, ACKR4, ACSL3, ACSL5, ADCY10, AKAP12, ATXN3, AZU1, BBS1, CACNA1C, CCDC62, CCR10, CDC16, CDCA7, CDH4, CERS2, CLDN11, CLIP1, CNTN1, CSTB, CTRL, CYB5R3, CYBB, DEFB1, DIAPH1, DOCK1, EIF4A2, EPHA8, ERRFI1, ESCO2, FAM107A, FLII, FLOT1, FOXF1, FSCB, GJC2, GP1BA, H4C4, HIPK1, HNRNPM, HOOK1, KCNMA1, KHSRP, KRABD4, MAGEA8, MAP3K4, MGLL, MRPS11, NR1H3, NR2F1, PCSK1, PDE4D, PGPEP1, PLPP4, POLD3, POLR2L, PSME3, PSTPIP1, RAB31, RCE1, SART3, SAV1, SKIL, SLC29A3, SMG8, SULT1A2, TAF1, TCF21, TCN2, TNFSF8, TRAP1, TRARG1, TRIB3, UNC5B, USP2, WARS1, WDR5, ZC4H2, ZIC1, ZMAT1, ZMYM2, ZMYND11, ZNF132, ZNF704

Column: 12906_2024_4523_MOESM3_ESM.pdf-51-MT-ND4
Genes (86): ABCC6, ABCC9, AKR7L, APOBEC3A, ARHGAP1, ARMC12, ATP11A, BBS9, CCNG2, CCNT1, CEBPD, CFHR5, CHAF1B, CISD2, CRAT, DDX18, DSPP, DYNC1H1, EIF3B, ELF5, EMP2, EPHA10, F12, F9, FAM120A, FATE1, FLOT2, FXN, GALC, GFPT1, GSTA2, GTF2H1, H4C6, H4C9, HNRNPF, HPD, HUWE1, INA, INPP5E, KCNA5, KCTD13, KRT9, LBP, LCAT, LRP2, MARCKS, MATR3, MAZ, MCU, MED14, MED28, MRGBP, NAA25, NBPF3, NEDD4L, PAF1, PCDH11X, PDLIM5, PEG3, PPA1, PPP1R12A, PPP2R2B, PRKAG2, PTPN9, PXDNL, RAD51AP1, RBM3, RCHY1, RPLP0, RPP38, RPS8, SARM1, SLC34A1, SMC2, SMURF1, SPAG1, SPANXB1, STK39, STON1-GTF2A1L, SULT2A1, TAX1BP1, TFAM, TPTE, TRPM4, UPF1, XAB2

Column: 12906_2024_4523_MOESM3_ESM.pdf-52-EBF1
Genes (89): ACADM, ADCY5, AIF1, ANXA8, ARF6, ARRB2, ASF1B, ATF7, ATG16L1, BNIP3L, BOC, C9orf72, CACNA1A, CALM2, CARD14, CCNDBP1, CCNL1, CCT4, CDC5L, CEP152, CFL2, CITED1, CNTN6, COL5A2, CRY1, CSNK1A1L, DCAF17, DDX39B, DLL3, DLX4, DSG1, DUOX2, EFL1, EOMES, ETFA, FBXO4, FOXRED1, FRAS1, GNA12, H2AC4, HAS1, HCK, HSPA1B, HSPA1L, ILF3, LOXL4, MAP3K14, MARK3, MED23, MTM1, NID2, NRCAM, NRG3, OSMR, PFKM, PHIP, PPM1F, PPP1R15A, PPP2R5D, PPY, PRPF6, PRUNE1, PTPRA, PTPRU, PVALB, RAB18, RIOK1, RPL7, RPL7A, RTN4, S100A10, SCNN1A, SDC4, SESN2, SF3B4, SLC25A4, SLC45A2, SLC4A1, SLFN12, SMYD2, SOX18, SRPRA, TEAD4, TRH, UBA52, UBE2D3, VLDLR, WASF1, WASF2

Column: 12906_2024_4523_MOESM3_ESM.pdf-53-KLHL7
Genes (87): ABCF2, ACTN1, ADAMTS18, ARAP3, ARCN1, ARHGAP45, BCAT1, BMP5, BOD1L1, CBX5, CCL19, CCT7, CFHR1, CHD3, COL6A3, COPA, CRTC3, CSMD3, DIP2C, DNAJC13, DOK1, DRD1, DST, EFEMP2, EPPK1, FBLN5, GANAB, GFI1, GHSR, H1-5, HES5, HSD17B8, LGALS2, LTBP1, LY75, MASP1, MIB2, MICAL2, MLF2, MT-CO3, MYO9B, NCK1, NEK6, NLRP8, OLR1, PHC3, PHF8, PITX1, PLA2G7, PPM1E, PTPN7, PTPRO, RAB11FIP4, RAD9A, RANBP1, RAP2A, RBBP5, RFX1, RNF182, RPL8, RPRD1A, RPS12, RPS4X, RRP9, S1PR1, SDF4, SEPTIN2, SETD1A, SETD5, SLC10A2, SLC25A24, SLC25A5, SRCIN1, STARD3, STK36, STXBP2, TICAM1, TOLLIP, TRIM14, UBE4B, UCP2, UQCC2, USP14, USP17L2, USP22, WDR19, ZIC2

Column: 12906_2024_4523_MOESM3_ESM.pdf-54-LEPROTL1
Genes (88): ABO, ADRA1B, AHRR, ALDOB, ANP32D, ANTXR2, ARHGAP35, ATF6, ATP5F1B, BANF1, BOK, CAPN2, CAPN5, CBX8, CCT2, CENPE, CEP63, CPT1A, CSGALNACT1, CXCL6, DAZL, DCAF1, DEPDC5, DHCR24, DOCK6, DPP3, DSG3, EGR2, EIF2AK4, ERAL1, ERLIN2, ESRP1, FGF20, GAD2, GOLGA5, GPHN, GRIK3, GRIP1, HSPA6, IL13RA1, JAM3, KCNK9, KDM2B, KIF16B, KLK1, KPNA1, KPNB1, KRT81, MPZ, MSH5, MYT1, NME8, NMI, NOL4, NOP9, PARP4, PDCD10, PDLIM7, PFKL, PPARGC1B, PRDX4, PRKACG, PRKX, PTOV1, PTPRR, PYROXD1, QKI, QSOX1, RBM19, RNF31, RPGRIP1L, RPL28, RPL3, RPS2, RUVBL2, SCNN1G, SCO2, SLC22A3, SLC6A14, SURF4, TALDO1, TMEM205, TMSB10, UBA1, VAMP7, WAC, YBX3, ZFP57

Column: 12906_2024_4523_MOESM3_ESM.pdf-55-MAPK8IP1
Genes (90): ADM5, ADORA3, ALAD, AP2B1, ARHGEF39, ATP1A1, BACE2, BBS4, BMP8A, C5AR1, CAPN1, CDK15, CELF2, CHP2, CHST3, CLASRP, COL19A1, CPSF3, CYB5R4, CYP3A43, ELK3, F11R, FAM131A, FERMT2, FMNL1, FOXH1, FTL, GABRA2, GET3, GNB4, GNG12, GSTO1, GYPC, H4C15, HHIP, HNRNPD, IL10RA, IL27, ING4, ISG20, IVNS1ABP, JADE3, KLF2, LGALS9, MAT1A, MPP1, NFIC, NME2, NOB1, NUDT10, OGDHL, OTUB1, POFUT1, POLR2F, PPFIA1, PPP1R13B, PRICKLE3, PRSS3, PSMB4, PSMC4, PSPH, RFC5, RNASEH2C, RPL22, RPS13, SDC3, SEM1, SHMT2, SMS, SNIP1, SP7, SPECC1, SPRR1A, ST3GAL1, STXBP4, STYK1, SUGP1, TAFAZZIN, TAGLN2, TBX22, TCEANC2, TEP1, TFDP2, TMEM161A, TOPORS, TSGA10, TTLL3, TXN2, WHR1, YWHAH

Column: 12906_2024_4523_MOESM3_ESM.pdf-56-EIF3E
Genes (90): ACAN, ACTR2, ACYP2, AIFM2, ARHGAP31, BAZ1B, BEST1, CACNB2, CAST, CCNK, CDON, CELA1, CEP78, CERT1, CHRNG, CPNE7, DIO1, DOK7, DOP1A, DSC2, H2AC16, H4C11, H4C12, H4C14, H4C3, H4C8, HEXA, HNRNPL, HOXA3, HSD17B7, IL23A, INTS13, ITK, JPT2, KAT8, KATNB1, KCNIP3, KIF1A, L3MBTL1, LGALS7, LUZP1, MAP3K11, MED11, MFN1, MIB1, MRI1, NAT10, NCF2, NOA1, NPPB, NRG2, NUCKS1, OPA1, OTOF, PANK2, PIK3C2G, PQBP1, PROM2, PTMA, PUS10, RIGI, RIPK3, RIPK4, RNF2, RPL10, RPL29, RREB1, SEMA4C, SLC39A10, SLCO1A2, SMG1, SNRPG, SORBS1, SPAG6, SPTBN2, SRGAP3, TBC1D4, TBX21, TCTN3, TUBA4A, UBAC2, UBAP2L, UBE2A, UPP1, UQCRC2, UQCRFS1, USP39, VASP, YTHDF2, ZFP64

Column: 12906_2024_4523_MOESM3_ESM.pdf-57-MBNL1
Genes (90): ABCB7, ABCC8, ADSL, ALOX5AP, ALOXE3, ARFRP1, ARHGDIB, ASCC1, BAG6, BLZF1, BRAT1, CAPN6, CELSR1, CIT, CIZ1, CNTNAP1, COQ8A, CPSF6, CRACD, CRHR1, DLG1, DMRT3, DYNLRB1, ECD, EIF5, EMG1, FBXO8, FHL1, FHOD1, FNBP1L, FRK, GAL, GLG1, H4C2, H4C5, HCRT, HMGB2, HOOK2, HOXA4, IL15RA, INHBE, ITGB5, LITAF, LTBP2, MAGEA2B, MAP2K7, MAPK11, MARS1, MCM3AP, MEF2D, METTL14, MGP, MLLT3, MVD, MYF5, NR1I3, NTF4, OS9, PAH, PAICS, PARVA, PGAM1, POGZ, POMGNT2, PTGER1, RAB5IF, RAI1, RASSF2, RIOK2, RNF20, RPL19, RPS5, RPS6KA6, SERPING1, SH2D3A, SIL1, SLC16A6, SMTN, SP110, SPI1, SUPT3H, TARBP2, TBX20, TLL1, TNFRSF25, TRIM26, TTF2, UBTF, ULK1, WASHC5

Column: 12906_2024_4523_MOESM3_ESM.pdf-58-KCTD11
Genes (89): ACTL6A, ADARB2, AKAP4, ALS2CL, APLN, B3GALNT2, BAALC, BACH2, C5, CAB39L, CAP1, CD2AP, CDC7, CDH15, CDK11B, CHRM3, CTNNA3, CTSV, DCT, DEFB4A, DHX30, DUSP22, EIF5B, EZH1, FABP2, FGF16, FLVCR1, FOSB, GALK1, GALNT14, GALR1, GLYAT, GRIK1, H2AC1, H2AC12, HOOK3, HPGDS, HS2ST1, HUS1, IL4I1, IMPDH1, JAKMIP1, KLRD1, KRT76, LTA4H, MAGOHB, MARK1, MBD1, MRPL28, MT1F, NIP7, NUP93, ONECUT2, PAFAH1B1, PDE5A, PDZK1, PEMT, PIGT, PIK3R5, PLAAT4, POTEF, PYGM, RAB3GAP2, RAB7A, RBM4, RPL27A, SLC19A3, SLC26A2, SMC6, SMN2, SRP19, SS18L1, STT3A, SYNCRIP, TMEM43, TMEM47, TNFRSF17, TPP1, TRPC4, TRPC5, TTC3, TUFM, UBE2D2, USP53, UTP14A, VMP1, VPS37A, YWHAG, ZNF569

Column: 12906_2024_4523_MOESM3_ESM.pdf-59-CC2D2A
Genes (90): ADCY9, ALX1, ARHGAP24, ASMT, ATRAID, ATXN10, BAIAP2L1, BCL7A, BRD3, CALM3, CAPN3, CHPF, CHTF18, CHTF8, CLCN6, CLEC1A, CPQ, CRB1, CSPP1, CTSC, CXCL3, CXXC4, CYP3A7, DND1, EFTUD2, EIF4B, EIF4H, EPHX2, ESPL1, FNIP1, GCK, GJA5, GOLPH3, GTF2A1, GUK1, H1-4, H2AZ1, HMGN1, HNRNPC, ICE2, IDE, LZTFL1, MAEL, MAML1, MAN1B1, MAOB, MCM9, MCOLN1, MICAL1, MIMS1, NAA80, NETO1, NEUROD1, NLRC5, NRG4, NUP88, PCBP2, PEAK1, PLA2G3, PNLIPRP1, POLDIP2, POLR1A, PPP1R9B, PTPRS, RAB11B, RCL1, RPN2, RPS3A, SCP2, SETD7, SIK2, SLC16A3, SLC9A2, SMARCA1, SNTB1, SPAG5, SSB, STOML2, STRN, TAPBP, TDG, TEKT4, TENT4A, TRO, TSPAN8, TUBB4A, USP10, VPS72, WTAP, YWHAB

Column: 12906_2024_4523_MOESM3_ESM.pdf-60-KIF2C
Genes (92): ACE2, ADD1, ALKBH5, ALOX12B, ANXA11, ARG2, ATP1B1, ATP2B2, ATP2B4, ATP5F1A, ATXN7, BAGE3, BCL7B, CASP4, CCL28, CDK20, CFAP47, CLEC16A, COQ2, CTSS, CXCL16, DCHS2, DCTN5, DGKA, DPYSL2, DYNLRB2, FBL, FBXW2, GABARAP, GABRA4, GIGYF2, HAND2, HNRNPR, KCTD5, KDM4A, KIAA0753, KLF11, KLF12, LAMP3, LIPG, LORICRIN, MAFG, MAGEL2, MAMDC4, MED13L, METAP2, MYH6, MYOF, NEDD8, NLGN4X, PCDH8, PCSK2, PINK1, PLCB2, PLIN1, PLXNC1, PNKP, PNN, POLR1D, PPIB, PPOX, PRRX1, RAB5A, RALGAPA1, RIN2, RPL14, RRBP1, SHOX, SLC12A2, SLC12A3, SLC20A1, SLC22A9, SNTB2, ST6GALNAC1, STIL, STING1, STIP1, STK10, TEX15, TMEFF1, TMEM176A, TOP3B, TRIP11, TSHB, UHMK1, UNC119, UNC45B, UTS2R, YEATS2, YY1AP1, ZBTB3, ZMPSTE24

Column: 12906_2024_4523_MOESM3_ESM.pdf-61-MAST2
Genes (91): ABCF1, ADCY1, ADORA1, ADRM1, AGTR2, ANAPC4, AP1M1, ARHGEF7, AUTS2, BCAM, CALB1, CAPG, CCNO, CCT5, CEACAM19, CNGB3, COG3, CSDE1, CTH, CTPS1, DHRS11, DIS3, DNER, DTL, DTX3L, EME1, EVC, FABP1, FOXF2, FRMPD1, GABARAPL1, GGA1, GLRX3, GNAI1, GNAI3, GOLIM4, GSX1, GTF2IRD1, GUCY2F, H2AC6, H3C12, H3C4, HAT1, IQGAP3, KDM8, LPIN1, MAEA, MARCKSL1, MAS1, MBD3, MMP19, MMS19, MRPS30, MTMR10, MYO7A, NCR3, NEK1, NOMO3, NPHS1, OSBPL11, P2RY13, PCDH15, PIGO, PLPP5, PMVK, POGLUT1, POLD2, POTEE, PPP2CB, PRKD2, PSMA5, PZP, RFX2, RPL10A, RPL24, RTKN, S1PR3, SIRT4, SLC25A16, SPRY1, SRRT, TCL1B, THSD4, TNFRSF18, TNPO3, TOR1AIP1, TRIO, UFC1, UQCC1, URB2, ZFYVE9

Column: 12906_2024_4523_MOESM3_ESM.pdf-62-MNT
Genes (89): ADHFE1, ANAPC7, AP4B1, APCS, ATG4B, ATOX1, C19orf12, CAMK2B, CAPN10, CDH16, CKS2, CRLF3, DCAF7, DMP1, DNAJB6, DNAJC7, DRD4, ECI2, ENOX1, EPYC, ERV3-1, FZD9, GDPD2, GGCT, GPD1, H2AC13, HARS1, HNF4G, HRNR, HYAL2, IDH3B, ILF2, INPP5K, IRF2, IRX1, ITPKB, KBTBD8, KCNJ3, KCNN3, KCTD12, KLK12, LY6G6C, MBD6, MMACHC, MT3, MYCBP2, MYO18A, N4BP2L1, NBPF10, NCKAP1L, NDUFAF4, NDUFS4, NELFB, NPAP1, NR2C2, ORC2, OSGEP, PARP2, PCDH7, PIGG, PIP4K2B, PLEKHM1, PLEKHS1, PMPCA, PPA2, PPP4R3A, PSMD14, PURA, PYGL, RAB27B, RBMS1, RHOXF2, RO60, RPL38, RTRAF, RUFY1, SACS, SCGB3A2, SCN1A, SCUBE2, SHARPIN, SNRNP70, SPATA18, SPIB, TTC9, UACA, XIRP1, XPNPEP3, ZNF764

Column: 12906_2024_4523_MOESM3_ESM.pdf-63-FOXD1
Genes (89): ABCG8, ACAP1, ACSM1, AGGF1, AGL, AKR1C4, ANAPC16, ANO6, AP2A1, ARPC2, C12orf57, CDCA2, CHPT1, CNR2, COLEC10, CORO1C, CST4, CYBRD1, DAP3, DDX21, DHX32, DOCK4, DUSP28, EFNA5, EIPR1, ELP6, EMP1, EPB41, ERBIN, FASTKD2, FCHO1, FCN1, FCRL3, FLVCR2, FMNL3, FOXE3, GFI1B, GGA3, GLP1R, H2AC17, HGS, HSD17B10, IFT140, KAT7, LRRC7, MAP4, MED7, MRPS7, MT-ND6, NDE1, NLRP9, NOLC1, NRF1, NSMCE2, PCSK9, PDE4DIP, PHF3, PKDREJ, PREPL, PRR12, PSMA2, RASAL1, RBFOX2, RFC2, RGS2, ROPN1, RUNDC3B, SEC14L1, SERPINA5, SIM2, SLC22A1, SLC22A4, SLC30A8, SPAG17, SPINK5, SSPN, ST3GAL3, STAM2, TAF6, TCEA1, TCN1, TNFSF9, TREM2, TRIP12, TTC36, TUBB4B, UBR1, VAPB, VPS13A

Column: 12906_2024_4523_MOESM3_ESM.pdf-64-PPFIBP1
Genes (91): ABCB8, ACKR2, AJUBA, ALG3, ANAPC2, ANKK1, ANXA4, BBIP1, C1QB, CATSPERT, CAV3, CBR3, CCL26, CCT6A, CD200, CDK13, CEL, CEP250, CGAS, COPS6, CTSZ, CUX2, DCDC2, DCUN1D3, DDX59, DERL1, DPP6, ECHDC1, EDA2R, ELF1, EMC1, ERLEC1, ETFDH, FABP12, FLAD1, FSTL5, FTHL17, GARS1, GDF11, GDF3, GFRAL, GOLM1, GRB10, GRIK2, GRK6, GUCY1A1, KCNU1, KRT78, LASP1NB, LGALS8, LILRB1, LRRFIP1, LYAR, LYST, MAP3K7CL, MAPKAPK2, MIER1, MROH7, MTHFD2, MTMR8, MYO1C, NAP1L1, NHS, NUP62, OTUD4, PDZK1IP1, PIEZO1, PIK3C2B, PIR, PNKD, PNPLA2, POMGNT1, PPM1G, RAMP2, RNASE3, RNF168, RPL23A, RPS23, SEMG1, SENP1, SLC25A6, SMARCAD1, SRP72, SSH3, TCAF1, TPCN1, TTC8, WBP2, ZMIZ2, ZNF22, ZNF23

Column: 12906_2024_4523_MOESM3_ESM.pdf-65-NDUFA8
Genes (91): ABCB10, AFF3, ALG1, AP2M1, APOH, ARL2BP, ASPN, AZIN1, B3GLCT, BICC1, BPI, CCDC25, CCT3, CHMP2B, CIRBP, CLCNKA, CLIC4, CLSTN2, CNGA2, CPD, CPNE3, CRBN, CSTF1, CTSG, DAPK3, DAZAP1, DGCR8, DHX8, DIAPH3, ELMO1, FERD3L, FIBP, FSBP, FSCN2, GALE, GALNT6, GCH1, GDF5, GNB1L, GRM3, HECTD4, HINT1, INPP5D, KCND3, KDM2A, LIMS1, LNPEP, LPAR6, LRG1, MAGED4B, MAPKAPK5, MID1, MLLT1, NDUFV1, NLE1, NMU, NNAT, NT5C2, OSTC, PDS5A, PHF20L1, POLR3B, PPAT, PRKAG1, PSMA4, RNASEH2B, RPL9, RPLP2, SAP30, SETD4, SF3A1, SHANK1, SKA3, ST13, SUGP2, SUV39H2, TKTL1, TMEM8B, TP53INP1, TRMT10A, TSPAN4, TUT1, UCHL3, UCP1, UGT2B28, VAV2, VSIR, WDR48, XK, ZFR, ZNF695

Column: 12906_2024_4523_MOESM3_ESM.pdf-66-PSMA3
Genes (86): ADAM28, AMD1, ANKRD55, ARHGEF38, ARHGEF6, ARMCX1, ARMCX3, BARX2, C1QA, C1orf87, CACNA2D1, CBX3, CDH24, CDV3, CHRND, CHSY1, CLDN5, CNOT3, COL11A2, CREB3, CYBA, DBH, DDX52, DSTN, EFNA2, EIF3F, EPS15, FARP2, FBXO32, FCHSD2, FHL3, FILIP1, FRG1, GCKR, GNAT1, GPN1, GRM7, HAPLN1, HNRNPA3, HRH1, HTRA2, INCENP, LIMD2, MPV17, MT1E, NFKBIE, NMNAT1, NOL11, OMA1, PHLDA3, PI3, PNO1, POLA1, PSMG1, PTP4A2, PYCR2, RAB5C, RDH12, RMI2, RPL17, RRP1, RSL1D1, SEMA3D, SETD6, SGPL1, SPO11, SPRY2, ST3GAL6, STRBP, SULT2B1, SUPT6H, SV2A, TET3, TIMM17A, TLN1, TNFRSF14, TOX, TPSAB1, TRG, TRIM31, TSPAN9, TUBD1, UBE3C, VAC14, XRRA1, ZMYM2

Column: 12906_2024_4523_MOESM3_ESM.pdf-67-RPS25
Genes (91): ANAPC10, AQP8, B4GALNT2, B4GALT1, CA8, CAPZB, CD244, CD2BP2, CDCA7L, CLDN16, COMMD1, COPB2, COX15, DAAM1, DLG3, DNAJB11, DNAJC2, DSG4, DYRK2, EDIL3, EIF2B4, FBXO22, FEM1C, FGG, GAS7, GCN1, GDAP1, GPBAR1, GRHL3, HEXIM1, HSPE1, IL19, IL37, ITPKC, JMJD6, KCNAB2, KHDRBS3, KIDINS220, KLF8, LEFTY2, LTB4R2, MAFF, MAGEA9B, MANF, MCF2L, MCF2L2, MLPH, MTTP, NCF4, NDUFS2, NEUROD2, NFYA, NOP56, PADI4, PCDHB15, PDLIM4, PGD, PHF1, PIGS, PPIL3, PPM1B, PPP1R1A, PPP2R5C, PRPH, PRSS23, PSMA6, RAB35, RFT1, RGL1, RIN1, RNMT, SAR1A, SCN3B, SETD3, SLC39A11, SLC67A2, SSRP1, STAU1, SUB1, SULT1A3, TBL2, TM4SF1, TMEM67, TRAPPC8, UBAP1, USP11, USP21, VPS52, ZCCHC14, ZNF25, ZNF532

Column: 12906_2024_4523_MOESM3_ESM.pdf-68-EXOC3L1
Genes (87): AARS1, ABCE1, ABHD12B, ACAD9, ADAT3, ADCY3, AFAP1L2, ALDH3A2, AMOTL1, ANKRD29, BCS1L, CAMK2D, CLCA4, CLDN15, CNGB1, COL12A1, CRIPTO3, CSF2RA, CTDSP1, CTNNBL1, CYP2J2, DAAM2, DCTN2, DFFA, DHODH, EIF3L, ERO1A, ESS2, FABP6, FAM91A1, FOXK1, FOXL1, GDI2, GPAT3, GPT2, HNRNPH2, HSCB, ING5, ITPR2, KCNJ1, KCNT2, KIF23, LEMD3, LRP8, LY6D, M6PR, MFF, MPHOSPH8, MYL6, MYOC, MYRF, NBEAL2, NEFH, NPR1, OAT, ORC3, POLDIP3, POLR2B, PPP4R3B, PSMB6, PSMC6, PSMD9, RBM8A, RBMS3, SEC61G, SEL1L, SELENOF, SHOX2, SKA2, SLC38A2, SLITRK2, SMPD4, SNRPB2, SNRPE, SOAT2, SPTA1, TBC1D24, TDO2, TFAP2D, TUBB2B, USP48, UTP4, WDR37, ZNF432, ZNF436, ZNF57, ZNF644

Column: 12906_2024_4523_MOESM3_ESM.pdf-69-CKAP2
Genes (89): ABCA12, ADAMTS19, ALPI, ANO5, ATG12, ATP11C, ATP2C2, ATP6V1A, ATXN1, BAIAP2, BUD23, CACUL1, CBX7, CCL25, CD177, CDC42BPB, CHRNA1, CKAP5, CLCN7, CNTN4, COLQ, CUTC, CWC22, DAP, DDX39A, DHX15, DRG1, EDN2, ERCC6L, FGF12, GATAD1, GRK3, H1-2, H3C3, H3C6, IPO7, ITGA7, KIAA0586, KIFC1, KLF14, LIMK2, LOXL1, LRP12, MAL2, MFNG, MNAT1, MPRIP, MYH14, MYL9, NASP, NELFCD, NOP58, NPBWR1, NUSAP1, PADI3, PALM2AKAP2, PEX1, PIGL, PLOD2, POLR1B, PPP1R9A, PRMT3, PRMT6, PYM1, RAB38, RBM14, RDH5, RPL39, RPLP1, RUSF1, SCN8A, SCYL1, SH3BP4, SHPRH, SLC7A6, SNRPB, ST8SIA4, STK3, STX1A, SYT3, TAF12, TENT5A, TRAT1, TUBG2, USHBP1, VWDE, WRNIP1, YEATS4, ZNF367

Column: 12906_2024_4523_MOESM3_ESM.pdf-70-DDC
Genes (89): ADORA2B, AIMP1, APEH, ARC, AURKAIP1, BPTF, CAMSAP2, CBFA2T2, CDKAL1, CFHR3, CHD9, COPG2, CPSF1, CREG1, DDX27, DHTKD1, DMC1, DNAH11, DNAJC24, DNALI1, DZIP1L, EEF1D, EGFL6, FAAP24, FBH1, FFAR4, FKBP1A, FRMD3, FSIP1, GABRA3, GAGE2A, GATD3, GLCE, GNG7, GTPBP4, GUCY2D, HGFAC, HOXA7, HOXC6, HPSE2, HRH4, HSPA2, HTR1B, IDH3A, INF2, INTS11, JRK, KCNB2, KIF22, LONRF2, MAFB, MDH1, MELTF, MEOX1, MKKS, MMP21, NCBP1, NEK7, NEUROG1, NFAT5, NPHS2, NPY1R, ODAM, ORM1, PABPC4, PCCB, PDK2, PDZD4, PKLR, POLL, PRR33, RPS11, SF3A3, SLC10A1, SLC30A1, SLC5A2, SMNDC1, SMUG1, SNRPD3, SSNA1, TBX19, TBX6, TMOD3, TOMM6, TRIM22, TRPC3, USP16, WBP4, ZNF577

Column: 12906_2024_4523_MOESM3_ESM.pdf-71-RBMX
Genes (90): ADAM23, ADCY2, AEBP1, AGPAT2, AHCTF1, ANKRD36B, APOC4, ATP6V1B2, BOP1, C8orf34, CAMK1, CARD10, CDC26, CENPH, CHRNA7, CHTOP, CKMT1A, COL9A1, CPB2, CREBL2, CTU1, D2HGDH, DBF4, DCAF8, DNA2, DNAJA1, DNM3, DYNC2LI1, EFCAB13, EFS, EMX2, FOXJ1, GFER, GPC2, GPR143, H3C10, HPX, HTR1A, IDUA, IFITM3, KCNJ2, KCTD2, KRTAP10-8, LSM2, MASTL, MIA, MICU1, MRPS34, MTNR1A, MXD1, NAB1, NACA, NPAT, NR6A1, PHF7, PPP1CC, PRKCG, PRRG1, PTPN23, RAB10, RASGEF1A, RNF4, ROBO2, RPL12, RPL34, RSU1, SERPINB6, SLC25A3, SLC2A5, SLC8A1, STOM, TBC1D10A, TCAP, TDP1, THRAP3, TMEM106B, TNNT3, TRAPPC12, TRIM8, TRIP10, TSEN54, TSR1, TTLL5, UBE2E1, USP37, USP54, XCL1, ZDBF2, ZFP42, ZNFX1

Column: 12906_2024_4523_MOESM3_ESM.pdf-72-SIX6
Genes (88): ABAT, ACTBL2, AGA, AMIGO2, AMPD2, APOC1, ARHGEF11, ARPC1B, BBS10, C1RL, CACNA1B, CDCA5, CDS1, CLEC4M, COP1, COPG1, CPLANE1, CYC1, DDOST, DNAAF6, DNAJC1, EDC3, ERF, ERMARD, EVL, FAM20A, FCER2, FGD1, FPR1, FSTL3, GCLM, GGCX, GMPS, GPAM, GRWD1, H2AC14, HEPACAM2, HLF, HMGB3, HNRNPUL1, IPMK, KCTD10, METAP1D, MIIP, NAV3, NEBL, OXA1L, PABPN1, PARVB, PCDH10, PCDH12, PDCD6IP, PEX5, PIP5K1A, PSMB2, RFX5, RGS4, RNF5, RPL13A, RPL18A, RPL21, RPL30, RPL36, RPRM, SCARF2, SERPINB9, SLC17A6, SPOCD1, STAT2, STX3, TAAR6, THADA, TIPARP, TIPE2, TOR1A, TRA2B, TRAF5, TRPC1, TSSC4, TYROBP, UNC5A, UTRN, VSIG1, WDR88, ZNF165, ZNF655, ZWILCH, ZYX

Column: 12906_2024_4523_MOESM3_ESM.pdf-73-DDX43
Genes (90): AATF, ADAMTS17, ADGRG6, AIPL1, AMBRA1, ANGPTL2, ANKRD28, ARID3B, ASXL3, B3GNT8, BHMT, CA4, CALR3, CCNI, CDK2AP2, CFB, CHD2, CNTROB, CORO1B, CPLX1, DBT, EFHD1, ELK4, FBXO30, GAR1, GDI1, GMPR2, GNAO1, GNG5, GPR87, GPS2, H2AC11, H3C8, HBG2, HCAR1, HLCS, ING2, ISLR, LARGE1, LIPI, LRRC59, MAP4K4, MASP2, MOB1A, MRAP, MT1G, MTF1, MZF1, NAF1, NBAS, NNT, OASL, OTC, P4HA1, PDXK, PIF1, PKP3, PPL, PTCD3, PXDC1, RASSF6, RCOR1, ROBO4, SARNP, SDCBP2, SEMA5A, SEPTIN14, SERPINA7, SETMAR, SH3BP2, SLC39A12, SLC9A3, SPECC1L, SPICE1, SRI, SYNM, SYT9, TBC1D5, TDRD3, TMEM132C, TPCN2, TSC22D4, TSLP, VGF, VKORC1, ZBTB33, ZC3H14, ZDHHC4, ZFP91, ZNF180

Column: 12906_2024_4523_MOESM3_ESM.pdf-74-EPB41L5
Genes (89): ABHD8, ACTN2, ADCY6, ADGRB1, ADRB1, APOA4, BCL6B, BEND7, BRWD1, BRWD3, BTF3, CASP14, CHN1, CHST11, CNTF, COG1, COMP, COQ6, COX11, CPEB1, CXCR6, DCLRE1B, DIO2, DNPH1, EHF, EIF2B5, EIF3I, ENTPD1, FLG2, FSTL1, GATAD2A, GDF10, GRIN1, H3C7, H6PD, HMCN1, IBA57, INO80, INTS14, MAL, MAN2B1, MAP7D2, MEMO1, MKS1, MMP20, MSTO1, MTNR1B, NCF1, NFXL1, NLGN3, OCRL, ODF2, OPRD1, OR2B6, OR7C1, PACC1, PADI2, PAN2, PCSK6, PDHB, PRR11, PRX, PTPRE, RAB11A, RAPSN, RASEF, RASL10B, RBM23, RGN, RGS6, RORC, S100A12, SACK1F, SEPTIN7, SKIC3, SLC1A2, SORCS1, TBC1D25, TCEA3, THAP10, TRAIP, TRIM63, UBE2B, UGT2B4, UQCRC1, WDR43, WDR75, ZIC5, ZNF331

Column: 12906_2024_4523_MOESM3_ESM.pdf-75-HLA-F
Genes (86): ARF4, BBS5, CALML3, CD3D, CEACAM8, CENPB, CHN2, CNKSR2, COPS2, COPS3, COX4I1, CTR9, CUL7, DACT2, DAO, DCTN4, DDX11, DMAP1, DOCK5, EEF1B2, EPB41L1, ESD, FGL2, FGR, FYRD1, GINS2, GM2A, GOLPH3L, GPS1, GRM5, HCFC1, HLA-DMA, HNRNPDL, IFRD2, IL20, IMMT, IMPA1, IRAK4, KCTD3, KIF6, KLHL9, KNTC1, LCN1, MCCC2, MED27, MGAT2, MLN, MOS, MPI, MUC17, NAA40, NSA2, NUDT5, PEX2, PHF5A, PLCD3, PLP1, PPP1R12C, PSMD7, RAP1B, RAP1GDS1, RHBDL1, RPS6KA4, SCAF1, SCARB2, SGCB, SIGLEC5, SLC35F2, SLC44A4, SLC8A3, SLIT1, SMARCD2, SYVN1, TAF8, TANC1, TIRAP, TMOD1, TNFAIP2, TSPAN1, UFSP2, VANGL2, VAPA, VDAC2, YBX2, ZNF146, ZNF326
